Paper: PMC4139026
Source: Rummagene, which extracts columns of genes from supplementary tables. Genes are given as human symbols even where the study used another organism, and not in the table's order.

Column: JIR2014-303782.pdf-2-Gene
Genes (13): AP3B1 CTSC DNM2 ELANE G6PC3 GFI1 LYST NCF1 RAB27A SBDS SLC37A4 VPS13B VPS45
